Paper: PMC10937592
Gene lists read by software from the paper's tables and supplementary files (Rummagene). Names were converted to human gene symbols, whatever the organism studied; row order is not kept.

Column: main.nxml-Table_3-Target_genes
Genes (9): FFAR2, FFAR3, NPC1L1, SREBF2, LDLR, HCAR2, ABCA1, UCP2, CYP7A1
